Paper: PMC5984086
Source: Rummagene, which extracts columns of genes from supplementary tables. Genes are given as human symbols even where the study used another organism, and not in the table's order.

Column: mp2017120a.nxml--Gene
Caption: longitudinal changes in DNA methylation were associated with increasing PTSD symptoms (Figure 1b and **Table 2A**)  List of genome-wide significant differentially methylated positions (DMPs)DUSP22NINJ2HOOK2SDK1MYT1LPAX8COL1A2HIST1H2APS2
Genes (7): HOOK2, PAX8, SDK1, NINJ2, COL1A2, MYT1L, DUSP22
